Paper: PMC3097085
Source: Rummagene, which extracts columns of genes from supplementary tables. Genes are given as human symbols even where the study used another organism, and not in the table's order.

Column: msb201118-s1.pdf-2-Interacting_protein
Caption: Supplementary InformationSupplementary Tables S1–5, Supplementary Figures S1–7
Genes (24): ARHGEF7 ARVCF ATP2B2 ATP2B4 BCR CNKSR2 CTNND2 EPHA7 EPHB2 EPHB3 EPHB6 HTR2A HTR2B HTR2C KIT NECTIN1 NECTIN2 NECTIN3 NECTIN4 PBK PKP4 PLEKHA1 PLEKHA2 SSTR3
